Source: Rummagene, which extracts columns of genes from supplementary tables. Genes are given as human symbols even where the study used another organism, and not in the table's order.

Genes (29): TUBA1A TUBB4B KIF2A KIF2C KIF15 KATNA1 KIF20B TUBA1C KIF23 TUBG2 KIF1B KIFC1 KIF11 TUBB2B KIFC2 KIF14 ATL3 STMN1 KIF1C KIF18A KIF20A KATNB1 KIF13B KATNAL2 TUBG1 KIF7 KIF4A TUBB6 TUBA1B
Column: supp_010884_DMM010884Table3.xls-Supplementary_Table_3-Supplementary_Table_3
Caption: Supplementary Material

Genes (6): KATNA1 KATNB1 KATNAL2 KATNAL1 ATL1 STMN1
Column: supp_010884_DMM010884.pdf-0-Gene
Caption: Supplementary Material

Paper: PMC3597030
